Source: Rummagene, which extracts columns of genes from supplementary tables. Genes are given as human symbols even where the study used another organism, and not in the table's order.

Genes (12): CCL2, EGF, EGFR, ESR1, IL1B, IL6, MAPK1, MMP2, PPARG, PTGS2, TP53, VEGFA
Column: ccid-16-3295.nxml--Gene_Symbol
Caption: treatment of pruritus with D value more than twice the median were listed, see **Table 2**  Key PPI Network Targets of Qiwei Antipruritic in the Treatment of PruritusIL6VEGFAIL1BTP53EGFRPTGS2ESR1EGFPPARGCCL2MMP2MAPK1

Paper: PMC10657760
